Paper: PMC4332570
Source: Rummagene, which extracts columns of genes from supplementary tables. Genes are given as human symbols even where the study used another organism, and not in the table's order.

Column: aeu311.nxml--Target
Caption: gp**1**  Relative gene expression of selected cytokines. Mean 2−ΔΔCt-fold change (2−ΔΔCt standard range) of all gene expression profiles affected by gp120Bal exposure (n=4; two biological repeats with two technical replicates in each). Data from BMDMs treated with 2 nM denatured-gp120Bal or 2 nM gp120Bal in IMDM compared with the vehicle control. Values were normalized to the mean of four housekeeping genes. *P<0.05; **P<0.01; ***P<0.001; all refer to gp120-treated fold changes only. No fold changes for denatured-gp120Bal were statistically significant. Δ denotes cases where expression became detectable in more than one-fourth, but <4/4, samples and compared with samples from vehicle- and denatured-gp120Bal-treated BMDMs where expression was generally undetectableUp-regulatedCXCL11IL-27iNOSCXCL9CXCL2IL-1αCCL12IL-1βCXCL10CCL5/RANTESTNF-αCCL4CCL20CXCL1CCL2CCL3CCL7COX2PGESIL-15CX3CL1LIFCXCL6IL-6CCL19CCL9EregIL-12aCXCL13Edn1M-CSF1IL-18CXCL16IL-12βCsf2IL-23αCCL17Down-regulatedKitlgArtn
Genes (23): CCL4, CXCL2, IL15, LIF, CCL19, CXCL16, CCL7, CCL3, CXCL1, IL18, CX3CL1, CXCL10, IL6, CCL17, CCL2, CXCL9, CXCL13, MT-CO2, IL27, CXCL6, CCL20, CXCL11, PTGES
